Source: Rummagene, which extracts columns of genes from supplementary tables. Genes are given as human symbols even where the study used another organism, and not in the table's order.

Genes (9): SPACA5, SPACA3, LYZ, SPACA5B, LYZL4, LALBA, LYZL1, LYZL6, LYZL2
Column: 1471-2148-11-166.nxml--Gene
Caption: 1 show between 30% and 53% amino acid sequence identity in pairwise comparisons (Table **2**)  Pairwise identity, in percent, of human lysozyme-like protein sequencesLYZLALBALYZL1LYZL2LYZL4LYZL6SPACA3SPACA5

Genes (8): LYZL2, SPACA3, LYZL4, LYZL6, LYZL1, LALBA, SPACA5, LYZ
Column: 1471-2148-11-166.nxml--Unnamed_0

Paper: PMC3141428
